Paper: PMC12752746
Source: Rummagene, which extracts columns of genes from supplementary tables. Genes are given as human symbols even where the study used another organism, and not in the table's order.

Column: mmc3.xlsx-Metabolism_pathway-Unnamed_3
Genes (62): DAO, DOLK, SPTLC1, GALNTL6, TSPOAP1, ADGRF5, CSF2RB, MGAM, NDUFAB1, GCH1, RETSAT, SHMT2, SDS, POMT1, CTH, B3GNT5, SLC6A7, DGLUCY, HK3, SLC25A13, NFS1, GOT1, NFYA, BCAT2, CYP11A1, IYD, PRKACA, PANK1, PAH, ACAA2, PNPO, ACSS1, GUSB, SLC2A3, CD38, OSBPL7, GLYCTK, UGDH, OGT, FDFT1, GADL1, CDO1, AASS, ST3GAL1, SLC19A2, RPS20, HS3ST1, HAL, PHKA2, TDO2, PDK4, HYAL2, MDH1, MRI1, GALM, NEU1, GPI, A3GALT2, CHIA, ASPDH, COASY, PAX6

Column: mmc3.xlsx-Metabolism_pathway-Unnamed_4
Genes (61): PPP2CB, KL, ST3GAL1, ALDH7A1, CBS, VNN1, UROC1, GPC1, SFTPA1, GYG2, SLC25A19, B3GALT1, CYP51A1, QPRT, ACSS2, ISL1, GAD1, GLS2, GALK1, ALDH2, MDH2, MDH1, HYAL1, LMCD1, SHMT1, GALNT5, SLC25A13, ST3GAL6, MTAP, IDO1, NR1H4, G6PD, CHIT1, DPAGT1, CYP17A1, HK1, B3GALNT1, GOT2, UGT2A1, SQLE, CKM, SARS1, GSTO2, NEU3, SPTLC2, PDXK, SDSL, NADK, MGAM2, POMT2, BCKDHB, SLC5A5, BCAT1, PDK2, HADHB, ALPL, NTPCR, DDC, PANK4, EOGT, STARD3NL

Column: mmc3.xlsx-Metabolism_pathway-Unnamed_5
Genes (61): TAT, MPC1, GBGT1, PTGS2, AOC3, RDH11, UGT2A3, POFUT1, CTSA, HEXA, AMDHD1, AADAT, IDO2, GLS, SLC23A2, GALT, LSS, ALG5, PDHA2, NAPRT, PRSS3, PHKA1, PDXP, CYP46A1, VNN2, SPTLC3, BCAT2, SLC19A3, IL4I1, STS, ST3GAL1, DLD, GALNT17, POMGNT1, PPP2R1A, SFTPD, IDS, PANK3, CS, ADA2, CREBBP, ALDH3A2, B3GALT2, NEU4, TXN2, NUP160, GAA, SPAM1, GAD2, PGLS, IGF1, HK2, UGT2A1, ALPL, AKR1B1, HADH, ALPI, AGXT, SLC6A12, RPL26L1, TPO

Column: mmc3.xlsx-Metabolism_pathway-Unnamed_6
Genes (65): AFMID, AOC2, ALPI, TPR, CS, H6PD, RPL18, RAB27A, ST6GALNAC1, PANK2, HADHA, HAO1, CYP51A1, DCN, TPK1, GANC, DBH, UGT2B17, ALDH1B1, GPC4, CYB5R3, POFUT2, CSAD, ALPP, KDSR, BCAT1, GLUD2, RETSAT, B4GALT1, UGT2A3, HKDC1, ACO2, OGDHL, HSD17B2, SULT2B1, PYGM, SLC2A3, PNP, OSBPL3, CNDP1, AHCY, SLC34A2, CSF2RB, GRHPR, ALG13, HYAL4, TSPOAP1, PHOSPHO2, PPP2R5D, NEU2, BHMT, A4GALT, PANK3, GALNT11, GALE, PDHA1, FTCD, BCKDHA, NMRK2, IDS, B3GALT5, HEXB, GAMT, IL4I1, HAGH

Column: mmc3.xlsx-Metabolism_pathway-Unnamed_7
Genes (64): GSTO2, HYAL3, KARS1, PPP2CA, SLC6A8, OGDH, PDZD11, NMRK1, ALPG, HPD, B4GALT2, HDC, OSBPL7, ALDH7A1, SLC2A1, HAGH, CTSH, NDC1, GALNT12, DCN, ACO1, HSD17B14, ABCA3, PDHB, GLUD1, GCK, CARNS1, BCKDHB, FUT1, GLYCTK, CYP21A2, LRP2, UGP2, KMO, BHMT2, ALPP, CERS2, ME1, SLC2A3, AOX1, GLB1, TM7SF2, ST6GALNAC2, THTPA, MAOB, PPCS, GADL1, ABCB11, ECHS1, TPH1, UGT2B11, GLA, NAGK, PAH, PGM1, PGD, MFNG, ETHE1, ALG14, XYLT2, PARP4, SI, UGT2B17, EXOC5

Column: mmc3.xlsx-Metabolism_pathway-Unnamed_8
Genes (62): DPM1, ALPG, MSMO1, CD44, PYGL, CKMT2, B4GALT3, OSBPL6, GPI, APOB, ZDHHC2, UGP2, PFKFB4, KYNU, PGM3, DBT, STARD3NL, MTHFD2, PDHX, RPE, PGAM1, UGT2B11, GSTO1, DLAT, HGD, PDK3, RPL31, ALDH9A1, DLST, ACAT2, PGM1, PPCDC, AOC1, MAN2B2, SLC25A16, UGT2B28, HSD3B1, GPC1, PSAT1, CNDP2, SFTPC, ST6GAL1, CPB2, MAOA, MECR, LFNG, DHFR, B3GALT5, GUSB, PFKP, CTH, QPRT, ADO, HEXA, NMRK2, AANAT, ME1, GALNT13, MTR, CERS3, TSPO, FUT2

Column: mmc3.xlsx-Metabolism_pathway-Unnamed_9
Genes (59): ENPP1, RPEL1, UGT2B28, GSTO2, PGM2, GGT7, GSTZ1, PDPR, NSDHL, COASY, UGT1A6, ST3GAL3, FUT3, UAP1, DAO, HAAO, IDH3G, MDH1, DHFR2, NANS, MTR, HEXB, PFKM, B4GALT7, DDC, NAMPT, ALDH2, PGAM2, RPS5, LHB, RFNG, GCDH, SLC6A11, SFTPB, SFTPA1, CERS6, HEXA, PANK2, AKR1B1, MBTPS2, CYB5A, SLC27A5, PKM, IDS, NT5C2, MAT2B, PPT1, GALNT14, DLD, ACAT1, PFKFB2, DPM2, APOA4, HSD3B2, PYGB, ACP1, ABAT, ERO1B, ALDH3B1

Column: mmc3.xlsx-Metabolism_pathway-Unnamed_10
Genes (60): RPL6, ACADS, CHPF2, FAH, HK3, FPGS, TPK1, SLCO1A2, DLD, ALDH3B2, ST3GAL3, IDUA, MCEE, PPCS, HEXB, UGT1A6, TKT, UGT1A4, NR1H4, SRD5A1, AGXT2, PPP2R1B, DPM3, ENPP3, TSHB, PGAM4, ACHE, HADHA, SFTPA2, ST8SIA5, SLC23A1, PFKP, PHKB, PTGS2, GOT1, PDK3, NT5C1A, HSD17B1, SRM, B4GALT1, ALDH3A2, HSD17B7, MAT1A, NUP133, NMRK1, CERS1, PPT2, CKB, XYLT2, GGT6, B3GAT1, UAP1L1, APOC3, HEXD, TTF1, MTHFD2, AKR1B10, PKM, GALNT16, ACMSD

Column: mmc3.xlsx-Metabolism_pathway-Unnamed_11
Genes (58): CYP24A1, B4GALT2, BST1, UGT1A1, PCCA, SLC16A8, PRKACA, ARSB, GGH, AK7, RBP2, DLST, PFKL, GNE, NT5C1B, ALDH1B1, VCAN, NCOA1, ABHD17A, SRD5A2, CSF2RA, BPGM, GYS1, POMC, AKR1A1, GALNT15, MOCOS, UGT1A4, ADORA2A, MAT2A, CGA, PRKACB, GBA3, COASY, OGDHL, ALDH1A3, ALG1, NAGA, DERA, HK1, ACADM, SMS, EXOC1, SDHA, GGT1, ST3GAL4, GATM, MAN2C1, ENPP2, MTRR, CERS4, TYR, TKTL2, EHHADH, B3GAT2, EBP, RPLP0, PKLR

Column: mmc3.xlsx-Metabolism_pathway-Unnamed_12
Genes (58): CHST10, GYS2, ABHD17B, CKMT1A, ABO, FUT1, UGT1A3, RPS18, DUOX1, DHCR24, RBP1, SMOX, GOT2, HSD3B7, TKFC, TKTL1, AK4, PCCB, ACACA, B4GALT3, IVD, ENO1, MAN2B1, CERS5, GSTZ1, CMA1, RENBP, TH, AASDHPPT, ALDH7A1, ME2, PHGDH, ALG2, LIAS, CD44, NT5C, CMAS, SLC46A1, HPSE, PFKFB1, PTS, HEXB, RDH11, GGT5, SRD5A3, SLC34A1, ALDH3A1, NUDT12, FBP1, OGDH, HK2, HSD11B1, ECHS1, AMD1, UGT1A1, GALNT18, CYP46A1, SLC5A6

Column: mmc3.xlsx-Metabolism_pathway-Unnamed_13
Genes (58): FBP2, ALDH9A1, TALDO1, HPSE2, MMUT, NANS, ABHD17C, GNMT, SRD5A3, ACACB, ST8SIA1, PTGS2, PRKACG, GPC1, NAPSA, FUT2, SLC10A1, GCDH, NUP37, HKDC1, GYS1, NT5M, ALG11, ACADSB, MSMO1, L2HGDH, SRM, GOT1, AK5, VNN1, UGT2B10, GALNTL5, FUT9, BAAT, CKMT1B, GK2, ASAH1, MPST, PPCDC, UGT1A3, PTGIS, PDHX, PSAT1, ST6GAL1, B4GALT7, DCT, EPM2A, RPL3, AKR1C2, MAN2B2, SDC1, TPH2, SC5D, CTSG, AOC3, HADH, B4GALT1, SPR

Column: mmc3.xlsx-Metabolism_pathway-Unnamed_14
Genes (56): ASPA, UGT2B10, PFKFB3, GZMH, DHCR7, AKR1B1, SMS, TYRP1, HADHA, GCK, VNN2, B4GALT2, HSD17B3, AOC2, MANBA, GALNT10, SFTPD, ACAT2, MOCOS, HAO2, NANP, ASAH2, AASDHPPT, ELOVL1, LDHB, TST, NUP160, ACAD8, ACYP2, AHCY, ACOT8, AK2, ALG3, AKR1C3, NT5C3A, GOT2, GYG1, NT5E, GBE1, APOA1, PSPH, NFYC, DUOX2, FUT4, SGSH, GK, UGT1A9, ST6GAL2, PDPR, RPIA, NMRK2, ST3GAL6, GCKR, ST3GAL1, ST8SIA4, ALDOC

Column: mmc3.xlsx-Metabolism_pathway-Unnamed_15
Genes (55): G6PC1, ACAT1, PANK1, GSR, SLC46A1, ALDOA, DERA, NEU2, UGT1A9, HAO1, CDO1, PNMT, ELOVL2, CHPF2, HADHA, MCCC1, PPP1R3C, MGAT5B, NT5C3B, ABCC3, ACER2, GCAT, ST3GAL3, CCDC59, TTR, PPARD, HYAL2, NPL, B4GALT3, LIPA, CYP11B1, ACYP1, PDHA1, PARP6, GYG2, CTSZ, ALDH2, DLD, GPAM, GALNT2, DDC, ALG9, IDI1, MTAP, TAT, AKR1B10, EHHADH, STARD3, ST3GAL2, ENGASE, UGT2B7, SEH1L, HNMT, HGSNAT, AK1

Column: mmc3.xlsx-Metabolism_pathway-Unnamed_16
Genes (55): NAGLU, B3GLCT, UGT2B7, ACER1, UBIAD1, LHB, HYKK, ELOVL3, PARP9, MAOB, NDST1, ENPP3, IL4I1, GLO1, GRHPR, EHHADH, UGT1A10, FH, ALDH2, TH, POMGNT2, ECHS1, ALDH3A2, CAT, SLC23A2, FUCA1, GALNT3, OSBPL3, ST8SIA1, ST3GAL5, ALG12, CYP11B2, ALDOB, RPS27A, NT5C1B-RDH14, VCAN, CEL, B4GALT4, CKAP4, CBR1, G6PC2, ALAS1, BHMT2, OSBP, RPS16, GBE1, CMAS, RBKS, MRI1, ACACB, DBH, GPAT2, CGA, NUP50, BCAT2

Column: mmc3.xlsx-Metabolism_pathway-Unnamed_17
Genes (55): TPI1, FDX1, AK8, UGT1A8, HPD, GPAT4, CYB5R1, LRAT, AKR1C3, ST6GALNAC5, RPS19, G6PC3, GALNT1, DBT, SREBF1, PARP16, SLCO1B3, MAOA, SQOR, PHKA2, GALNS, ALDH1B1, FUT9, ALG6, PGM1, GATA6, BCAT1, ASMT, PNMT, HMMR, B3GALNT2, ACER3, NT5E, PHYKPL, ELOVL4, PDHA1, CYB5R3, FUCA2, UGT1A10, CGB3, AKR1D1, APIP, HADH, ALDH3A2, UBC, ALAS2, PANK4, GPC4, GRHPR, ECHS1, AAAS, POGLUT1, SOAT2, PYGL, SLC16A8

Column: mmc3.xlsx-Metabolism_pathway-Unnamed_18
Genes (54): MIF, GLB1, GCSH, NMRK2, GPAT3, LRP1, ALDH7A1, LDHA, GXYLT1, CYP19A1, GAPDH, ACAT2, DPYD, STX1A, ALDH3B1, CYB5R3, UGT1A8, AKR1C4, UGT1A5, MTHFD1, NAPRT, SOAT1, AGA, PHKG2, FUT4, THTPA, NUP188, DEGS1, PGP, ENOPH1, SUOX, FASN, POMK, TPR, PIPOX, GALNT6, ALG8, PGM2, MAOB, QDPR, ALDH1B1, ELOVL5, ABCB11, RPL18A, GPC4, PYGM, SLC17A5, ADRA2A, SCP2, NMNAT3, COMT, HADH, DIO3, ACO2

Column: mmc3.xlsx-Metabolism_pathway-Unnamed_19
Genes (54): GAPDHS, GALNT4, B4GALT1, ACAT1, MCCC1, ALDH9A1, GBA1, ACACB, GNS, LIPT1, FUT5, ADI1, UGT2B15, DEGS2, AGXT, CYP2R1, GXYLT2, AGL, CSAD, ALG10, OSBPL9, SLC16A3, GSTZ1, SLC25A1, UGT1A5, LCT, SLC52A3, DIO2, ALDH3B2, SDC4, HSD11B1, AIMP2, SLC34A2, HEXB, ENPP1, CRPPA, CRHR2, HSD17B10, PCBD2, PRPS1L1, LRTOMT, CYB5R2, ALDH7A1, AGPAT1, ELOVL6, NMNAT1, ST3GAL3, GLYAT, PARP8, ASH1L, MAOA, PYGB, DPYS, CYP11A1

Column: mmc3.xlsx-Metabolism_pathway-Unnamed_20
Genes (52): NADK2, RPL28, AKR1D1, FKTN, GYG2, SGMS1, OSBPL6, NMNAT2, ALG10B, NPL, GLUL, UGT2B15, CYP27B1, COLGALT1, ALDH3B1, MPC2, KYAT3, GYG1, DOT1L, SRD5A1, AGL, CPE, ALDH1A3, PCBD1, PCK2, LDLR, PRPS2, LALBA, CYB5R5, MAOB, ACAA1, DIO1, GALNT9, GADL1, ACP5, ALDH9A1, AGPAT2, HEXA, ELOVL7, IDH3B, UPB1, SLC9A1, ABCA3, AMT, HSP90AA1, HSD11B2, FUT6, AOC3, UGT1A7, TAT, GBA2, PGK2

Column: mmc3.xlsx-Metabolism_pathway-Unnamed_21
Genes (49): UGT1A7, ALDH3B2, PAH, UGT2B4, CYB5R4, OGDH, EHMT2, KYAT1, AMY1C, PRPS1, FDFT1, FUT7, AOC2, HEXB, AKR1C1, FKRP, ENPP1, SGMS2, RPL19, DLAT, PARP4, HAS3, GALNT7, APOE, ST6GALNAC4, STAR, NDC1, COLGALT2, RAE1, ENOPH1, STT3A, B4GALT1, PTGIS, IL4I1, LRP2, AGPAT5, ACOT12, GNB3, PHKG1, HSD17B12, NMNAT2, SHMT2, PGK1, ALDH3A1, SFTPC, MAOA, ACAA2, CYP24A1, GADL1

Column: mmc3.xlsx-Metabolism_pathway-Unnamed_22
Genes (47): APOB, ST3GAL6, CARNS1, RXYLT1, GALNT8, ST8SIA2, SMPD1, B4GALT2, HACD2, TH, CYP7B1, LCLAT1, PDHX, PDK1, UGT2B4, ENPP3, BHMT, AMY2A, AADAT, PGM2L1, XYLT1, GPC1, PGK1, RPL34, CYP17A1, ABCC1, ALDH1A3, HK3, AOC3, UGT2A2, HADHB, LRP2, NAXE, RGN, EXOC2, STT3B, PGAM1, BCO1, GLDC, SLC10A2, EHMT1, ALDH4A1, PLOD3, LDHAL6A, SFTPB, DNMT1, SHMT1

Column: mmc3.xlsx-Metabolism_pathway-Unnamed_23
Genes (46): QPRT, CLPS, AOC2, MIOX, APIP, KMT2A, POMT1, NUP93, IDNK, LDHB, NUDT12, BCHE, LDHAL6B, TPH2, ST3GAL6, ST6GAL2, DNMT3A, ADORA2B, NMNAT3, SEPSECS, UGT2A2, MBOAT1, COQ9, HSD17B12, B4GAT1, ALDH3A1, OSBPL2, HK1, SLC16A1, HACD1, POC1B-GALNT4, GLDC, PDHA2, RPN1, SMPD2, ST8SIA1, PGM2, PGAM2, AMY1A, CEMIP, PCCA, SULT1E1, CARNMT1, AMT, GLA, SMARCD3

Column: mmc3.xlsx-Metabolism_pathway-Unnamed_24
Genes (46): POMT2, HK2, AKR1B1, PGAM4, P2RY2, SLC27A5, TTPA, NADSYN1, RPN2, DNMT3B, UGP2, CNDP2, NNMT, AMT, UGDH, ST8SIA6, PPARD, SMPD3, RGN, CYP11B1, HAS1, PPP2CB, NAMPT, PDHB, DPYD, PDHA2, A4GALT, PCCB, HACD4, MAT1A, KMT2D, HSD17B1, MBOAT2, DLD, C1GALT1, ALDH3B1, PFKP, SPCS1, LARGE1, RPS13, GLYCTK, LDHA, HSD17B4, AMY2B, SLC23A2, TPH1

Column: mmc3.xlsx-Metabolism_pathway-Unnamed_25
Genes (46): AGXT, ALDOC, RBP4, UBB, MOCS1, LARGE2, CYB5R3, DLD, NMRK1, SLCO1B1, KMT2C, ADRA2C, ALDH3B2, PHKA1, NNT, POMC, SMPD4, FDXR, GCSH, NAMPT, AGPAT3, HSD17B2, C1GALT1C1, AHCYL2, DPYS, UGP2, DDC, OGN, SLCO1A2, AMY1B, CNDP1, HACD3, ENO3, AKR1B10, GPI, PDP1, HKDC1, CBS, MCEE, ALDH2, ST3GAL2, DAD1, RPS12, NADSYN1, LDHB, B3GALNT1

Column: mmc3.xlsx-Metabolism_pathway-Unnamed_26
Genes (43): NCOA1, PFKM, KMT2B, MOCS2, ALDOA, B3GNT2, ALDH1A3, CYP27A1, SLC22A13, GCNT1, AGPAT4, ENO2, CUBN, STARD4, TECR, SFTPA2, RARS1, GAA, GCSH, ENPP7, UPB1, MAOB, PKM, AMDHD2, HSPG2, SDHB, DAO, GCG, PPP2R1A, LDHC, ALDH3A2, MMUT, ADO, LIPT2, AHCYL1, MTHFD1, GNE, NAGLU, TUSC3, AKR1A1, HSD17B6, CD38, TREH

Column: mmc3.xlsx-Metabolism_pathway-Unnamed_27
Genes (43): AHCY, BAAT, GNPNAT1, ALDH1B1, ALDOB, PLPP1, LDHD, PNPO, SERPINA6, EXOC8, BST1, ADI1, DDOST, KMT2E, CRYL1, DLST, PFKP, HYI, ENO1, PARP14, SLC52A3, ACOT4, PGM1, AKR1B1, GPC3, MAOA, HSD17B7, HYAL2, AGXT2, B3GNT3, B3GAT1, PXMP2, HIBCH, GCNT3, GPHN, CERK, NHLRC1, LDHAL6A, ALDH3A1, GAPDHS, ST6GALNAC6, DMBT1, RPL24

Column: mmc3.xlsx-Metabolism_pathway-Unnamed_28
Genes (43): CSF2RA, NADK, BCAT2, LRP12, SLC25A10, ALDH7A1, PDHB, ST3GAL4, PGM2, ADH1A, ACP5, RPE, CALM1, FBP1, ALDH2, PLPP3, BST1, HADHA, DOLPP1, HSD17B2, GCNT4, NMNAT1, ACOT2, GLYCTK, PLPP1, HSD17B8, PYGM, B3GNT4, NSD1, GLDC, HIBADH, MOCOS, ENO4, GATM, RPS15, PFKL, GCK, STARD6, CH25H, GNPDA1, NEU3, CTSD, GLO1

Column: mmc3.xlsx-Metabolism_pathway-Unnamed_29
Genes (43): HOGA1, ALDH6A1, RPEL1, LRP8, DARS1, EHHADH, PARP10, ST3GAL1, TSTD1, HAGH, GNPDA2, PLPP3, VNN1, DHTKD1, GAMT, NSD2, HK3, ENO3, PARP4, UBA52, ALDH3A2, BCAT1, FBP2, PLPP2, LDHAL6B, ALDH9A1, HSD11B2, DSE, GCNT2, SLC35A1, ADH1B, HSD17B14, PGA4, MOGS, PDHA1, MGAM, SLC27A2, PKM, SPCS2, HSD17B12, NUP133, NADK2, ACOT1

Column: mmc3.xlsx-Metabolism_pathway-Unnamed_30
Genes (38): PKLR, ADH1C, MGAM2, ABCC1, RPL22, VNN2, ALDH1B1, LPIN1, ACOT7, NDST1, CYP8B1, CYP1A1, SCD, SLC25A11, PLPP2, CYP11B2, INHBA, HK1, LDHA, UST, GANAB, PFKM, GRHPR, DDO, ECHS1, NNT, NCOA2, ALDH2, CHDH, AGXT2, APOA2, GFPT2, BSG, XYLB, ST3GAL2, NSD3, AFMID, NANP

Column: mmc3.xlsx-Metabolism_pathway-Unnamed_31
Genes (37): AKR1B1, ST6GALNAC1, QPRT, NUDT12, SUCLA2, HOGA1, MAN1B1, PDHA2, OSBPL1A, CYP1A2, GAA, SDC3, ACADM, GLB1, SETD1B, HSD3B7, GFPT1, CTH, HK2, NNMT, PGA3, THEM4, HSD17B11, ALDH7A1, B3GAT2, INHA, NUP88, ALDH3A2, SGPP1, LPIN3, RNLS, GCLC, ME2, PRKACA, ADH7, PDP2, PFKP

Column: mmc3.xlsx-Metabolism_pathway-Unnamed_32
Genes (38): PLB1, HKDC1, ALDOC, MAN1A2, B3GNT6, RXRA, AKR1B10, BHMT, HMMR, SGPP2, MLYCD, ME3, BCKDHA, PDHA1, NAXD, ALDH1B1, GCLM, PGA5, PCSK2, ARSB, CYP3A5, TSPO, ADH4, CYP21A2, CYP39A1, THEM5, PCCB, RPS25, GANC, NAMPT, SETD1A, ST8SIA3, PFKL, SLC16A3, LPIN2, AOX1, ALDH9A1, UXS1

Column: mmc3.xlsx-Metabolism_pathway-Unnamed_33
Genes (33): SETD2, HSD3B1, SLC5A8, GSS, DMGDH, B4GALT5, MPC2, DCXR, ALDH7A1, CYP3A7, GCK, FFAR1, AKR1C2, PRODH2, NUP98, PDHB, NMRK1, MAN1C1, ST6GALNAC3, ME1, RPL21, SPHK1, ALDH6A1, VKORC1, PLPP5, AOX1, MTR, ENO1, VDAC1, LGMN, ADH5, SI, HYAL1

Column: mmc3.xlsx-Metabolism_pathway-Unnamed_34
Genes (28): NUP37, MAN1A1, NEU1, PIPOX, RPL5, ALB, SLC2A1, SLC10A1, CSPG5, GNG13, CYP3A7-CYP3A51P, SDC2, SETD3, PLPP4, CUBN, ALDH9A1, SDHC, GPI, DLAT, CDO1, SORD, NUP107, SPHK2, G6PC1, ASMT, PC, ADH6, HSD3B2

Column: mmc3.xlsx-Metabolism_pathway-Unnamed_35
Genes (28): TPO, GOT1, PGM1, SARDH, SGPL1, AOX1, DHDH, DLD, MGAT1, ABCC5, NEU4, G6PC2, SEC23A, CYP2E1, GPC4, AANAT, PNPO, LPL, DGKZ, MDH2, MDH1, SPCS3, SETD7, RPS10, CYP7A1, AKR1B15, GAPDH, SLC19A2

Column: mmc3.xlsx-Metabolism_pathway-Unnamed_36
Genes (26): KMT5A, ACOT8, PNLIP, CYP1A1, ACE2, AOX1, SDC1, FDX2, MDH2, CYP3A4, UGCG, CRPPA, ACOX2, LDHAL6A, MAN2A1, PGM2, GOT2, TPI1, ABCD4, ADHFE1, G6PC3, PGM1, DGKD, GNMT, ACSF3, BST1

Column: mmc3.xlsx-Metabolism_pathway-Unnamed_37
Genes (26): GPC5, EEF1E1, FABP6, PANK3, GCKR, CYP1A2, CYP1B1, UGP2, APOA4, FAHD1, SRD5A2, CBS, ABAT, MAN2A2, PGM2L1, MPST, TBL1X, DGKI, DLAT, GBA1, B4GALT2, EXOC4, FH, SETDB1, LDHAL6B, ENO2

Column: mmc3.xlsx-Metabolism_pathway-Unnamed_38
Genes (24): MTHFD1L, MIF, ME3, APOC3, CYP1B1, CYP19A1, GBA2, MGAT2, AGXT2, DGKA, GPC6, PCK1, LDHA, SETDB2, STARD5, B4GALT6, PPP2R5D, SEH1L, RPL23, TST, UGDH, GPI, FSHB, UBE2I

Column: mmc3.xlsx-Metabolism_pathway-Unnamed_39
Genes (23): PCK2, GALK1, INMT, LDHAL6A, B4GALT6, CYP7A1, LDHB, AKR1B1, SETMAR, FUT8, COQ5, CTH, MCCC1, TSHB, CYP7B1, B4GALT4, SQLE, PDZD11, AKR1C1, GNPDA1, RPS4Y1, DGKE, PDK1

Column: mmc3.xlsx-Metabolism_pathway-Unnamed_40
Genes (22): RPL36, GLB1, IL4I1, SLC16A1, GALT, DGKB, NUP155, ACAT2, MCCC2, CYP8B1, LHB, SUV39H1, VNN1, UGT2A1, LDHC, FMOD, B4GALT1, SDS, LDHAL6B, GRP, SLC25A16, AGRN

Column: mmc3.xlsx-Metabolism_pathway-Unnamed_41
Genes (23): AKR1C3, RXRA, ACAT1, DGKH, PIAS4, AOC1, PTGIS, SDSL, SUV39H2, HS3ST2, UGT2A3, B4GALT2, VNN2, RPL27, ADH1A, PPP2CA, SLC9A1, AUH, PDHA2, GALE, UGT8, LDHA, CGA

Column: mmc3.xlsx-Metabolism_pathway-Unnamed_42
Genes (22): B4GALT3, HMGCL, AGT, GALC, CHST3, LDHB, SRR, UGT2B17, NUDT12, CAT, KMT5C, AKR1C1, MOCS3, PFKFB4, VKORC1L1, SUCLG1, CUBN, NUP50, SCLY, DGKG, PMM2, ADH1B

Column: mmc3.xlsx-Metabolism_pathway-Unnamed_43
Genes (20): DGKQ, SLC25A12, AKR1C3, XYLB, KMT5B, GAL3ST1, LRP10, MTRR, HMGCLL1, UGT2B11, ADH1C, EEFSEC, PDP1, PMM1, LDHC, PCCB, KPNB1, ST6GAL1, GATA4, CHPF

Column: mmc3.xlsx-Metabolism_pathway-Unnamed_44
Genes (20): KLF4, OXCT1, GMPPB, ARSA, MDH1, BCO2, AAAS, AKR1C4, HSD17B1, UGT2B28, GOT1, ADH7, IDH3A, DGKK, RBP2, SDC4, LARS1, EZH1, MOCS1, ST6GAL2

Column: mmc3.xlsx-Metabolism_pathway-Unnamed_45
Genes (20): OXCT2, NUP188, MDH2, NEU1, UGT1A6, RPS15A, DGAT1, SLC25A19, AKR1B10, RBP1, EXOC6, NUP43, AMACR, EZH2, SLC35B3, ADH4, MGAT3, GMPPA, LDHC, ABCC3

Column: mmc3.xlsx-Metabolism_pathway-Unnamed_46
Genes (19): HS3ST3B1, AKR1C4, GMDS, DGAT2, ENPEP, NEU3, SLC25A1, SDS, PRDM2, PANK2, UGT1A4, MGAT4A, EPRS1, SDC1, AACS, ADH5, LDHAL6A, PFKFB2, SC5D

Column: mmc3.xlsx-Metabolism_pathway-Unnamed_47
Genes (19): PRDM6, MPI, PCK1, MOGAT3, ST3GAL3, APOM, SPR, OSBP, PPCS, SDSL, MGAT4B, ACAT2, UGT1A1, INHBE, PDHB, ADH6, RPL35, NEU4, PYGL

Column: mmc3.xlsx-Metabolism_pathway-Unnamed_48
Genes (18): NEU2, ACAT1, FCSK, PCK2, MTR, MCCC2, GPC2, MVK, AKR1A1, CEL, PRDM9, UGT1A3, NUP153, SEC11A, RPS6, LDHAL6B, OMD, MGAT4D

Column: mmc3.xlsx-Metabolism_pathway-Unnamed_49
Genes (18): FPGT, APOC2, PYGB, MGAT5, RPLP1, CYP27B1, UGT2B10, GLA, BSG, PNPLA2, PRDM7, GOT2, HMGCS1, IDUA, ALDH2, SLC2A1, SLC52A1, REN

Column: mmc3.xlsx-Metabolism_pathway-Unnamed_50
Genes (17): SLC19A2, GPIHBP1, GFUS, VDR, CAMKMT, MMACHC, SUCLG2, PNPLA3, NUP85, HMGCS2, MGAT5B, SLC30A5, NCAN, ALDH3A2, RPS24, RAE1, UGT1A9

Column: mmc3.xlsx-Metabolism_pathway-Unnamed_51
Genes (14): TMLHE, MGAT4C, PNLIP, APOA1, UGT2B7, ALDH1B1, SLC35D2, PDP2, NUP214, PRPS2, PAPSS1, PLA2G7, CBLIF, SLCO1B3

Column: mmc3.xlsx-Metabolism_pathway-Unnamed_52
Genes (13): ALDH7A1, RPL3L, FAHD1, CHSY1, UGT1A10, FBP2, TTR, HMGCS1, TCN1, CLTRN, PNLIPRP1, ALDH2, PGK1

Column: mmc3.xlsx-Metabolism_pathway-Unnamed_53
Genes (13): G6PC1, RFK, HMGCR, BCAN, ABCD4, ALDH9A1, D2HGDH, PHKB, UGT1A8, PNLIPRP2, ALDH3A2, RPS2, GPR119

Column: mmc3.xlsx-Metabolism_pathway-Unnamed_54
Genes (13): UGT1A5, IDH2, RPS11, ALDH1B1, NT5E, PNLIPRP3, ALDH3B1, AOPEP, SEC24A, LYVE1, NUP93, COQ6, NUP210

Column: mmc3.xlsx-Metabolism_pathway-Unnamed_55
Genes (13): TCF7L2, SCAP, RPL13A, LIPC, PANK3, ALDH9A1, RXRA, SLC37A2, ALDH3B2, SLC19A3, GNS, HAS3, UGT2B15

Column: mmc3.xlsx-Metabolism_pathway-Unnamed_56
Genes (13): ALDH1A3, MTHFD1L, SLC30A6, NUP42, SDHD, POMC, RPL11, BBOX1, UGT1A7, LIPF, ALDH1L2, XYLT1, CHST5

Column: mmc3.xlsx-Metabolism_pathway-Unnamed_57
Genes (13): CEMIP, DHCR24, ALDOB, RPS8, CPB1, ALDH3A1, PLOD1, MTHFS, VDAC1, PDZD11, UGT2B4, LIPG, STAB2

Column: mmc3.xlsx-Metabolism_pathway-Unnamed_58
Genes (12): RPS27A, UGT2A2, ACSS1, FPGS, PLOD2, PPP2R1B, PPP2CB, LPL, CHST12, UBIAD1, KIF5A, SCP2

Column: mmc3.xlsx-Metabolism_pathway-Unnamed_59
Genes (12): GHRL, ENPP2, HS6ST1, LRAT, PLOD3, AGK, COMT, RPL32, NUP54, ACSS2, MAN2B1, HSD11B1

Column: mmc3.xlsx-Metabolism_pathway-Unnamed_60
Genes (12): OSBPL9, SLC25A16, GLCE, MGLL, LRTOMT, NUP58, GYS1, GALM, GIP, PARP6, COLGALT1, RPS3A

Column: mmc3.xlsx-Metabolism_pathway-Unnamed_61
Genes (12): G6PC3, GPI, RPL37, MOGAT1, LRP1, NDST4, PGM1, ACE, SLC5A6, COLGALT2, HSD17B3, GPAM

Column: mmc3.xlsx-Metabolism_pathway-Unnamed_62
Genes (10): SDC4, PAPSS1, RPL10, SLC30A7, AOX1, PFKL, HAS1, MOGAT2, ACAT2, PGM2

Column: mmc3.xlsx-Metabolism_pathway-Unnamed_63
Genes (10): PTGIS, RPL7, PPP2R1A, INHBB, NFYB, G6PC1, PRKACB, GLA, PARP9, LUM

Column: mmc3.xlsx-Metabolism_pathway-Unnamed_64
Genes (9): RPL7A, KERA, PARP16, GAPDHS, MOCS3, G6PC2, PKLR, AKR1D1, CPA3

Column: mmc3.xlsx-Metabolism_pathway-Unnamed_65
Genes (9): MDH2, UCN, GCK, GALNS, MTRR, PTGIS, PPCDC, G6PC3, RPS3

Column: mmc3.xlsx-Metabolism_pathway-Unnamed_66
Genes (9): FAU, ALDOA, OGN, HSPG2, MMAB, MOCS1, ADPGK, SLC30A8, SLC10A2

Column: mmc3.xlsx-Metabolism_pathway-Unnamed_67
Genes (9): SLC26A1, CDX2, GALK1, G6PC2, SLC25A19, INSIG2, BPGM, HNMT, ALDH1L1

Column: mmc3.xlsx-Metabolism_pathway-Unnamed_68
Genes (9): SEC11C, ENO3, MED1, CHST7, MINPP1, MMUT, PANK2, MAT1A, PFKM

Column: mmc3.xlsx-Metabolism_pathway-Unnamed_69
Genes (9): PPCS, RANBP2, PCK1, NAPRT, SLC25A11, RPL30, SRD5A3, ANPEP, GPC3

Column: mmc3.xlsx-Metabolism_pathway-Unnamed_70
Genes (9): CBS, NUP88, CTNNB1, NUP205, LDLR, CSGALNACT1, HELZ2, PCK2, GSTO1

Column: mmc3.xlsx-Metabolism_pathway-Unnamed_71
Genes (8): NAGLU, KIF5C, B3GAT3, OSBPL2, HK1, APOE, AASDHPPT, RPL8

Column: mmc3.xlsx-Metabolism_pathway-Unnamed_72
Genes (8): EXT2, HSD17B3, MCCC2, MMAA, SEC13, MYRIP, ALDOC, RPL26

Column: mmc3.xlsx-Metabolism_pathway-Unnamed_73
Genes (8): RPL29, STARD3, GCH1, KIF5B, PFKFB1, MANBA, HS2ST1, PARP8

Column: mmc3.xlsx-Metabolism_pathway-Unnamed_74
Genes (8): RPL22L1, LEP, NADK2, B3GAT1, HSD17B7, ADPGK, COQ3, HS3ST3A1

Column: mmc3.xlsx-Metabolism_pathway-Unnamed_75
Genes (8): ST3GAL4, RAN, CHST9, HK2, INHBC, RPL9, PANK1, SLC52A1

Column: mmc3.xlsx-Metabolism_pathway-Unnamed_76
Genes (8): SLC26A2, PCSK1, NUP98, RPL39L, MMACHC, ENPP3, SLC37A1, HSD17B4

Column: mmc3.xlsx-Metabolism_pathway-Unnamed_77
Genes (8): CBLIF, SLCO1B1, AIMP1, MBOAT4, HK3, NMNAT2, B3GNT7, NUP107

Column: mmc3.xlsx-Metabolism_pathway-Unnamed_78
Genes (8): ST3GAL2, RPS14, TCN1, GAPDH, NUP35, CGA, PANK4, EXOC3

Column: mmc3.xlsx-Metabolism_pathway-Unnamed_79
Genes (8): RFK, CYP27A1, RPL10L, SLC35B2, TPI1, GNPDA2, ATP6AP2, HLCS

Column: mmc3.xlsx-Metabolism_pathway-Unnamed_80
Genes (8): BAAT, PGAM2, EXOC7, PDXK, RPL36AL, NT5E, ENO2, ACAN

Column: mmc3.xlsx-Metabolism_pathway-Unnamed_81
Genes (8): B4GALT5, RPL27A, FFAR4, GYS2, BCO1, TGS1, PRKACG, FLAD1

Column: mmc3.xlsx-Metabolism_pathway-Unnamed_82
Genes (8): FBP1, CGB5, CTRC, NNMT, DSE, FDX1, B4GALT3, SLC19A3

Column: mmc3.xlsx-Metabolism_pathway-Unnamed_83
Genes (8): CYP19A1, PGM2L1, UST, NAXE, HS3ST6, MARS1, ALDH1L2, MME

Column: mmc3.xlsx-Metabolism_pathway-Unnamed_84
Genes (8): B3GAT2, MTHFS, SDC3, RPL13, CH25H, MYO5A, MTHFD2L, PFKFB3

Column: mmc3.xlsx-Metabolism_pathway-Unnamed_85
Genes (8): DPP4, GLB1L, SEC24B, EPM2A, NMNAT3, PGK2, FPGS, RPSA

Column: mmc3.xlsx-Metabolism_pathway-Unnamed_86
Genes (8): NDST3, PGAM1, MOCS2, RPS9, ENPP2, SLC27A2, ERO1A, PPP2R5D

Column: mmc3.xlsx-Metabolism_pathway-Unnamed_87
Genes (8): CES1, HGSNAT, CLPS, SLC25A32, RPS21, NCOA2, ARSB, BPGM

Column: mmc3.xlsx-Metabolism_pathway-Unnamed_88
Genes (8): CYP11A1, NDST2, FOLR2, TTPA, PC, CGB8, RPS7, GNPDA1

Column: mmc3.xlsx-Metabolism_pathway-Unnamed_89
Genes (8): GNAT3, NUP155, QARS1, MBTPS1, CHST14, AMN, PARP6, SLC25A10

Column: mmc3.xlsx-Metabolism_pathway-Unnamed_90
Genes (8): GCHFR, OSBPL1A, PPP2CA, PGP, RPL38, CYB5A, SDC2, VAMP2

Column: mmc3.xlsx-Metabolism_pathway-Unnamed_91
Genes (8): NNMT, PFKFB4, RPL4, SLC5A6, CSGALNACT2, POM121, CARM1, INS

Column: mmc3.xlsx-Metabolism_pathway-Unnamed_92
Genes (8): LBR, NUP62, CD320, GUSB, GH1, RBP4, RPL15, HYAL1

Column: mmc3.xlsx-Metabolism_pathway-Unnamed_93
Genes (7): GC, GBE1, LMBRD1, GLB1, AOX1, POM121C, RPLP2

Column: mmc3.xlsx-Metabolism_pathway-Unnamed_94
Genes (7): SRD5A1, SLC37A4, MMADHC, CSPG5, RPS27, IDH1, B3GNT2

Column: mmc3.xlsx-Metabolism_pathway-Unnamed_95
Genes (6): CYP39A1, SEPHS2, PARP9, ABCC5, CTRB1, HAS2

Column: mmc3.xlsx-Metabolism_pathway-Unnamed_96
Genes (6): HS6ST2, EBP, SLC25A12, PARP16, CTRB2, PSTK

Column: mmc3.xlsx-Metabolism_pathway-Unnamed_97
Genes (6): FASN, CHST11, NSDHL, RPS17, SDC1, PPCDC

Column: mmc3.xlsx-Metabolism_pathway-Unnamed_98
Genes (6): PRKG2, BTD, DSEL, GALE, STAR, RPL35A

Column: mmc3.xlsx-Metabolism_pathway-Unnamed_99
Genes (6): IDI2, MMAB, SLC23A1, SLC2A1, HPSE2, RPS27L

Column: mmc3.xlsx-Metabolism_pathway-Unnamed_100
Genes (6): CYP17A1, GPHN, B4GALT2, HPSE, RPS23, AKT1

Column: mmc3.xlsx-Metabolism_pathway-Unnamed_101
Genes (6): SECISBP2, AKR1A1, CSPG4, NADSYN1, HSD17B12, HSPG2

Column: mmc3.xlsx-Metabolism_pathway-Unnamed_102
Genes (6): SLC22A13, B4GALT6, B4GAT1, ALDH1L1, RPL14, TM7SF2

Column: mmc3.xlsx-Metabolism_pathway-Unnamed_103
Genes (6): SEC24D, IARS1, CHST2, PPP1R3C, MMUT, PARP14

Column: mmc3.xlsx-Metabolism_pathway-Unnamed_104
Genes (6): GPC3, AKR1C2, PC, CHST1, GOT1, RPS26

Column: mmc3.xlsx-Metabolism_pathway-Unnamed_105
Genes (6): RPL37A, LRP12, B3GALT6, SAR1B, NUP43, NMNAT1

Column: mmc3.xlsx-Metabolism_pathway-Unnamed_106
Genes (6): RPL12, SLC19A1, GGPS1, B3GNT4, NAPRT, B4GALT4

Column: mmc3.xlsx-Metabolism_pathway-Unnamed_107
Genes (6): RPS4X, GPC5, PDSS1, FMOD, PCCA, LSS

Column: mmc3.xlsx-Metabolism_pathway-Unnamed_108
Genes (6): FDPS, RPL23A, HS3ST2, B3GNT3, GSTO1, SHMT1

Column: mmc3.xlsx-Metabolism_pathway-Unnamed_109
Genes (6): AASDHPPT, CHST3, TXNRD1, CHST13, MTHFR, CYP11B1

Column: mmc3.xlsx-Metabolism_pathway-Unnamed_110
Genes (6): FDXR, PARP10, PTS, PAPSS2, SGSH, PFKFB2

Column: mmc3.xlsx-Metabolism_pathway-Unnamed_111
Genes (6): RPL10A, CHPF, CHST15, PMVK, MMAA, DHFR2

Column: mmc3.xlsx-Metabolism_pathway-Unnamed_112
Genes (6): CYP8B1, EXT1, ALB, PARP8, SDC4, RPL39

Column: mmc3.xlsx-Metabolism_pathway-Unnamed_113
Genes (6): RPS29, BGN, NADK2, STARD4, SHMT2, PCK1

Column: mmc3.xlsx-Metabolism_pathway-Unnamed_114
Genes (6): RNLS, HS3ST4, SLC35B3, MVD, PANK1, UBA52

Column: mmc3.xlsx-Metabolism_pathway-Unnamed_115
Genes (6): ENPP3, CYP7A1, NUP153, TCN2, RPL41, GPC6

Column: mmc3.xlsx-Metabolism_pathway-Unnamed_116
Genes (6): GOT2, SLC52A2, ACOX2, CHST6, RPS28, NMNAT2

Column: mmc3.xlsx-Metabolism_pathway-Unnamed_117
Genes (6): TPK1, RPL36A, FASN, LRP8, HS6ST3, HS3ST3B1

Column: mmc3.xlsx-Metabolism_pathway-Unnamed_118
Genes (6): SERPINA6, NUP85, PANK4, ENPP1, INMT, HYAL3

Column: mmc3.xlsx-Metabolism_pathway-Unnamed_119
Genes (6): CHP1, PRSS1, FABP6, ST3GAL3, RPL17, APOA2

Column: mmc3.xlsx-Metabolism_pathway-Unnamed_120
Genes (6): ELOVL6, HLCS, RPS4Y2, NUP214, NAXD, AGRN

Column: mmc3.xlsx-Metabolism_pathway-Unnamed_121
Genes (5): PRELP, OMD, STARD5, DHFR, PDXK

Column: mmc3.xlsx-Metabolism_pathway-Unnamed_122
Genes (5): FLAD1, IDUA, CYP7B1, CHSY3, NFS1

Column: mmc3.xlsx-Metabolism_pathway-Unnamed_123
Genes (5): SLC5A8, NCAN, CTRC, DHCR7, PAPSS2

Column: mmc3.xlsx-Metabolism_pathway-Unnamed_124
Genes (5): THTPA, PGLS, ARV1, GPC2, SDC3

Column: mmc3.xlsx-Metabolism_pathway-Unnamed_125
Genes (5): HEXA, ACACA, NAXE, STARD6, FUT5

Column: mmc3.xlsx-Predictive_signature-Unnamed_1
Genes (5): CXCL10, AKR1C1, IFNG, CD8A, MZB1

Column: mmc3.xlsx-Predictive_signature-Unnamed_2
Genes (6): MX1, JCHAIN, AKR1C2, DERL3, CXCL9, CCL5

Column: mmc3.xlsx-Predictive_signature-Unnamed_3
Genes (6): JSRP1, IDO1, SLAMF7, CD8A, CD27, AKR1C3

Column: mmc3.xlsx-TME_subtype-HLA-A
Genes (26): CCL2, HLA-DRA, TBX21, VEGFA, FN1, CD28, IL10, CCL17, NKG7, CXCL9, MKI67, FOXP3, IL4, IFNG, MPO, CD19, CXCL8, COL1A1, CA9, SNAI1, TNF, PDCD1, IDO1, NOS3, CSF2, NOS2

Column: mmc3.xlsx-TME_subtype-HLA-B
Genes (28): MMP9, ITK, CCL7, GZMA, KDR, TNF, CTLA4, VEGFB, IL2, HLA-DRB1, ESCO2, ARG1, CXCL1, CD160, SNAI2, IFNB1, TGFB1, ELANE, MRC1, MS4A1, CSF3, IL5, CD274, CCL22, COL1A2, CD40, COL1A1, CXCL10

Column: mmc3.xlsx-TME_subtype-HLA-C
Genes (27): TGFB2, CD3D, CCL1, CETN3, TWIST1, MSR1, TNFRSF13C, CCL8, IL1B, COL1A2, HLA-DMA, TNFRSF4, FLT1, IL13, CXCL12, CXCL11, IFNA2, MMP2, CTLA4, PRTN3, IL10, CD244, CXCL2, CD40LG, VEGFC, COL5A1, GZMB

Column: mmc3.xlsx-TME_subtype-B2M
Genes (28): CCL3, TNFRSF18, CD163, CXCL5, TGFB3, CX3CL1, NCR1, HLA-DPA1, PRF1, TWIST2, ACTA2, SOCS3, PDGFC, CYBB, LAG3, CD3E, IL10, CR2, CTSG, MMP1, COL4A1, CCL26, VCAM1, ICOS, IL21, CCL28, CDK2, XCL1

Column: mmc3.xlsx-TME_subtype-TAP1
Genes (28): COL3A1, TNFRSF9, IL6, MMP3, GATA3, PDCD1LG2, CCL11, TNFRSF17, CXCR1, CCND1, CCR4, CCR2, FGF2, CMKLR1, KLRC2, CD3G, GZMK, VWF, CCL3, TBX21, ZEB1, HLA-DPB1, CCR8, CXCL8, TNFSF10, PTGS2, CSF1R, IL22

Column: mmc3.xlsx-TME_subtype-TAP2
Genes (26): CCNE1, KITLG, IRF5, CDH5, CCL4, NCOR2, ZEB2, IKZF4, XCR1, MIF, CCR8, IL4I1, MMP12, VTN, CCR4, BTLA, TNFRSF13B, CXCR2, HLA-DMB, KLRK1, CD27, FAP, ZAP70, CXCL8, STAT4, IL21

Column: mmc3.xlsx-TME_subtype-TAPBP
Genes (24): SIGLEC1, LGALS7, IL6, FCGR3B, IL12A, CXCL5, MMRN1, LRP1, CDH2, CD22, HAVCR2, AURKA, CXCR1, CCR10, GNLY, CD80, MMP7, CX3CR1, IL12RB2, HLA-DQB1, CD226, CSF1R, IKZF2, FLT1

Column: mmc3.xlsx-TME_subtype-Unnamed_8
Genes (19): MMP11, CD248, CXCR2, LGALS9, CD79A, TIGIT, GZMH, CD86, CSF1, CCL5, IL12B, ENG, AURKB, CSF1R, CD68, FASLG, CD177, PGF, HLA-DQA1

Column: mmc3.xlsx-TME_subtype-Unnamed_9
Genes (18): CCR3, CD40LG, CLEC14A, VSIR, IL23A, FFAR2, E2F1, CD28, CD79B, TBX21, CXCR3, LAMA3, CXCL5, GNLY, COL6A1, PLOD2, CSF2RA, CIITA

Column: mmc3.xlsx-TME_subtype-Unnamed_10
Genes (14): PGLYRP1, CD5, COL6A2, MYBL2, CD83, IFNG, KDR, CSF3R, LAMB3, VSIR, MMRN2, ADAMTS4, BLK, EOMES

Column: mmc3.xlsx-TME_subtype-Unnamed_11
Genes (11): LAMC2, ANGPT1, BUB1, TRAT1, COL6A3, ADAMTS5, CXCR4, KIR2DL4, CD8A, TNFSF4, FCRL5

Column: mmc3.xlsx-TME_subtype-Unnamed_12
Genes (10): IL6R, PAX5, ICOSLG, CD8B, ANGPT2, EOMES, TNC, LOX, CXCL12, PLK1

Column: mmc3.xlsx-TME_subtype-Unnamed_13
Genes (8): CXCR2, TEK, ELN, GZMB, TNFSF9, STAP1, FBLN1, CCNB1

Column: mmc3.xlsx-TME_subtype-Unnamed_14
Genes (7): COL5A1, MCM2, FGFBP2, CCL15, CD70, VWF, LUM

Column: mmc3.xlsx-TME_subtype-Unnamed_15
Genes (6): MFAP5, CSF1, KLRF1, COL11A1, CDH5, MCM6
